Paper: PMC13718473
Gene lists read by software from the paper's tables and supplementary files (Rummagene). Names were converted to human gene symbols, whatever the organism studied; row order is not kept.

Column: v1.xml-Table_1-Marker
Genes (6): CD34, CD68, BCL2, CD99, SDC1, SMN1
